Paper: PMC10636831
Source: Rummagene, which extracts columns of genes from supplementary tables. Genes are given as human symbols even where the study used another organism, and not in the table's order.

Column: 12885_2023_11571_MOESM1_ESM.docx-0-Target
Caption: using glyceraldehyde-3-phosphate dehydrogenase (GAPDH) as an internal control, and Sanger sequencing were as described [**1**]  Additional file 1: Suppl. file 1: Table S1. List of PCR primers and probes used
Genes (6): GAPDH, KLF4, NANOG, POU5F1, SOX2, ZNF800
